Source: Rummagene, which extracts columns of genes from supplementary tables. Genes are given as human symbols even where the study used another organism, and not in the table's order.

Genes (6): CCL8 IFNG IL16 IL6 IL7 TNF
Column: fcell-09-728188.nxml--Cytokines
Caption: further summarized specific functional mechanisms of these known inflammatory mediators during HF development in **Table 1**  Functional mechanisms of known inflammatory mediators in HF development and specific expression patterns in aging dWATTNF-aIL-6IL-1a/bIL16IL-7IFN-gammaCxcr3CXCL9/10/11Cxcl1/2Ccl2CCL8

Paper: PMC8554130
